Paper: PMC9102654
Source: Rummagene, which extracts columns of genes from supplementary tables. Genes are given as human symbols even where the study used another organism, and not in the table's order.

Column: JCLA-36-e24381-s001.doc-0-Table_S1_QRT_PCR_primers_that_were_used_in_this_study
Caption: was performed using the 2ΔΔCt method after normalization to the endogenous reference GAPDH. Table **S1**  Table S1  Click here for additional data file
Genes (10): DLGAP5 ASPM PBK KIF11 GAPDH HMMR UHRF1 CDK1 RAD51AP1 CEP55

Column: JCLA-36-e24381.nxml--Gene_symbol
Caption: STRING and a PPI network was constructed. A PPI network of DEGs that included 1**3**  Functional roles of 12 hub genes with degree ≥5CDK1ASPMKIF11HMMRCEP55UHRF1DLGAP5PBKRAD51AP1SHCBP1DTLHMGB2
Genes (12): RAD51AP1 PBK CDK1 HMGB2 DTL ASPM DLGAP5 CEP55 HMMR KIF11 SHCBP1 UHRF1
